Paper: PMC3856102
Source: Rummagene, which extracts columns of genes from supplementary tables. Genes are given as human symbols even where the study used another organism, and not in the table's order.

Column: ijms-14-22997.pdf-0-Gene
Genes (5): CLDN12, CLDN15, CLDN2, OCLN, TJP1
